Paper: PMC10704160
Source: Rummagene, which extracts columns of genes from supplementary tables. Genes are given as human symbols even where the study used another organism, and not in the table's order.

Column: DataSheet_2.csv--mRNA
Caption: predicted miRNAs based on 14 m6A-associated DE-ERGs were common across the 3 databases ( **Supplementary Table 2**)  27 miRNAs targeting 14 m6A-associated DE-ERGs  Click here for additional data file
Genes (7): ADAM17, CXCR4, DNM1L, HIF1A, PPARG, SGK1, WNK1
